Paper: PMC5006166 (part 12 of 26)
Source: Rummagene, which extracts columns of genes from supplementary tables. Genes are given as human symbols even where the study used another organism, and not in the table's order.

Column: srep32404-s2.csv--gene_13
Caption: Supplementary Information
Genes (2369): AADAC, ABCA1, ABCA12, ABCA13, ABCA4, ABCA7, ABCB5, ABCC1, ABCC5, ABCC6, ABCC9, ABCG2, ABHD16A, ABI3BP, ABLIM1, ABLIM3, ABO, ABRAXAS2, ABTB2, ACAD11, ACAN, ACBD6, ACKR1, ACO1, ACOT9, ACSF3, ACSM1, ACSS1, ACTA2, ACTN4, ACVR1, ADA2, ADAD1, ADAM10, ADAM12, ADAM19, ADAM22, ADAM23, ADAM28, ADAM32, ADAMTS12, ADAMTS16, ADAMTS17, ADAMTS18, ADAMTS5, ADAMTS6, ADAMTSL1, ADCY10, ADCY8, ADGRD1, ADGRF1, ADGRF5, ADGRG6, ADGRL2, ADGRL3, ADPRS, ADRA1B, ADRA1D, AEBP1, AFAP1, AFF1, AGBL1, AGBL3, AGBL4, AGPAT1, AGTR1, AGTR2, AHCYL2, AHRR, AIF1, AIFM2, AIG1, AJAP1, AK5, AK9, AKAP1, AKAP12, AKAP19, AKAP6, AKAP7, AKAP9, AKNA, AKNAD1, AKR1C3, AKR1C8, ALCAM, ALDH18A1, ALDH1A2, ALDH1L1, ALDH2, ALDH9A1, ALG6, ALG8, ALKBH8, ALMS1, ALOX15, ALPK1, ALPL, AMPH, ANGPT1, ANK1, ANK2, ANK3, ANKLE1, ANKMY2, ANKRD11, ANKRD12, ANKRD17, ANKRD22, ANKRD26, ANKRD44, ANKRD6, ANKS1A, ANKS1B, ANO2, ANO3, ANO4, ANPEP, ANXA11, ANXA4, ANXA5, ANXA6, ANXA9, AOX1, AP1G1, AP1S3, APBB1IP, APCDD1, APLP2, APOBEC3H, APOBEC4, APOM, APPBP2, AQR, ARB2A, ARG1, ARHGAP10, ARHGAP15, ARHGAP20, ARHGAP24, ARHGAP31, ARHGAP42, ARHGEF10, ARHGEF18, ARHGEF28, ARHGEF3, ARID1B, ARID3A, ARL15, ARMH4, ARNT2, ARPC5, ARSG, ARVCF, ASCC2, ASPA, ASPH, ASTN1, ATCAY, ATE1, ATF6B, ATF7, ATG5, ATL1, ATOH7, ATP10A, ATP10B, ATP11A, ATP13A4, ATP2B4, ATP6V0A4, ATP6V1B1, ATP6V1C2, ATP8A1, ATP8B1, ATP9A, ATRNL1, ATXN1, ATXN2L, AUH, AUP1, AVEN, AVL9, AXIN1, B3GAT2, B4GALNT3, BABAM1, BABAM2, BACE2, BACH1, BACH2, BAG6, BAIAP2, BAIAP2L1, BANP, BARX2, BAZ1A, BAZ1B, BAZ2B, BBOX1, BBS5, BBS9, BCAP29, BCAR1, BCAS1, BCAS3, BCAT1, BCHE, BCL11A, BCL11B, BCL2, BCL2L11, BCO2, BCR, BDNF, BEAN1, BEND7, BFSP2, BICD1, BID, BIN2, BIVM, BLK, BLM, BLTP1, BLTP3A, BMAL1, BMAL2, BMP5, BMP6, BMPER, BMPR1A, BNC2, BORCS7, BORCS8, BPIFA1, BPIFA3, BPIFC, BRAP, BRD1, BRINP2, BRINP3, BRIP1, BSG, BSN, BTBD9, BTRC, C12orf42, C12orf56, C12orf75, C14orf132, C14orf39, C17orf78, C1QTNF7, C1orf159, C1orf174, C2, C22orf31, C2CD2, C6orf15, C6orf47, C6orf58, C7, C8B, C8orf34, CA10, CAB39L, CABS1, CACNA1A, CACNA1E, CACNA1I, CACNA2D1, CACNA2D2, CACNA2D3, CACNA2D4, CACNB1, CACNG2, CADM1, CADM3, CADPS, CADPS2, CALCA, CALCR, CALD1, CALHM4, CAMK1G, CAMK2B, CAMK2D, CAMK4, CAMKK1, CAMKMT, CAMSAP1, CAMSAP2, CAMTA1, CAPN14, CAPN2, CAPN7, CAPSL, CAPZB, CARD9, CARMIL1, CASP8, CASP8AP2, CASQ2, CAST, CASZ1, CATSPER3, CATSPERB, CAV2, CBX7, CCDC102A, CCDC146, CCDC148, CCDC170, CCDC3, CCDC33, CCDC38, CCDC62, CCDC63, CCDC68, CCDC69, CCDC81, CCDC83, CCDC91, CCHCR1, CCM2, CCND3, CCNY, CCR2, CCSER1, CCT2, CD163, CD163L1, CD200, CD226, CD247, CD276, CD44, CD53, CD55, CD6, CD74, CD80, CDC37, CDC42, CDC42BPA, CDC42BPB, CDC42BPG, CDC42SE1, CDCA7L, CDH10, CDH12, CDH13, CDH15, CDH23, CDH26, CDH4, CDH5, CDH6, CDH8, CDH9, CDK10, CDK12, CDK14, CDK5RAP1, CDK5RAP2, CDK8, CDKN1B, CDKN2A, CDKN2B, CDSN, CDYL, CELA1, CELF2, CELSR1, CEMIP, CEMIP2, CENPP, CENPQ, CEP112, CEP152, CEP57L1, CEP89, CEP95, CERS6, CES1, CES5A, CETP, CFAP44, CFAP47, CFAP58, CFAP69, CFAP77, CFB, CFDP1, CFH, CFHR3, CFTR, CHD6, CHEK2, CHN1, CHN2, CHRM2, CHRM5, CHRNA1, CHRNA5, CHRNA6, CHST11, CHST15, CHST3, CIITA, CILK1, CISD1, CKAP5, CKM, CLASP2, CLCA1, CLDN10, CLDN14, CLDN2, CLEC12B, CLEC16A, CLEC4M, CLINT1, CLPTM1L, CLSTN2, CLTCL1, CLU, CLVS1, CLYBL, CMIP, CMTM7, CMTM8, CMTR1, CNDP1, CNDP2, CNGB3, CNNM2, CNOT1, CNOT2, CNPY3, CNST, CNTN1, CNTN5, CNTN6, CNTNAP2, CNTNAP4, CNTNAP5, CNTRL, COG3, COG5, COL11A2, COL13A1, COL14A1, COL17A1, COL18A1, COL19A1, COL1A2, COL22A1, COL23A1, COL25A1, COL26A1, COL27A1, COL28A1, COL2A1, COL4A1, COL4A2, COL4A3, COL5A1, COL8A2, COL9A3, COMMD1, COMMD10, CORIN, CORO7, COTL1, COX7B2, CPAMD8, CPB1, CPEB4, CPED1, CPLX2, CPM, CPN1, CPN2, CPNE4, CPNE7, CPNE9, CPS1, CPT1A, CPVL, CR1, CRACR2A, CRB1, CREB3L2, CREB5, CREBL2, CRHR1, CRISPLD1, CRMP1, CRP, CRTC3, CRX, CRYAA, CRYL1, CSF1R, CSGALNACT1, CSMD1, CSMD2, CSMD3, CSNK2A1, CSNK2A2, CSRNP3, CST2, CSTA, CTDSPL, CTIF, CTLA4, CTNNA2, CTNNA3, CTNNBL1, CTNND2, CTSH, CUBN, CUX1, CUX2, CWH43, CXADR, CYB5A, CYB5B, CYP1B1, CYP27C1, CYP2C19, CYP2C8, CYP4F22, CYP4F8, CYP7B1, CYRIB, CYTH1, DAAM1, DAB1, DAB2, DACH1, DAGLA, DAP, DAPK1, DARS1, DBN1, DBNDD1, DBNL, DCAKD, DCBLD1, DCC, DCDC1, DCDC2, DCLK1, DCLK2, DCLK3, DCP1B, DCSTAMP, DCT, DCUN1D5, DDRGK1, DEF8, DEFB125, DENND1A, DENND1B, DENND2A, DENND3, DENND4A, DENND4B, DEPDC5, DGKB, DGKH, DHODH, DHRS3, DHX16, DIDO1, DIO1, DIP2C, DKK3, DLC1, DLGAP1, DMD, DMPK, DMRT1, DNAAF10, DNAAF9, DNAH3, DNAH6, DNAH8, DNAH9, DNAJC16, DNAJC24, DNAJC6, DNASE2B, DNER, DNM3, DNMBP, DNTTIP1, DOCK1, DOCK2, DOCK3, DOCK4, DOCK5, DOCK7, DOCK8, DOK6, DOT1L, DPEP1, DPF3, DPH2, DPP10, DPY30, DPYD, DPYSL2, DRAM1, DRD2, DRGX, DSCAM, DSCAML1, DSE, DTHD1, DTNB, DTWD2, DTX4, DUS4L, DUSP14, DUSP16, DUXA, DYM, DYNC1I1, DYSF, DZANK1, E2F1, E2F3, EBF3, EBF4, ECI2, ECM2, EEPD1, EFCAB11, EFCAB14, EFCAB6, EFEMP1, EFHC2, EHMT1, EHMT2, EIF2AK1, EIF3A, EIF3K, EIF3L, ELAVL4, ELF1, ELL, ELMO1, ELP1, EMC8, EMILIN2, EML2, EML6, ENAH, ENPEP, EPHA5, EPHX1, EPO, EPSTI1, ERAP2, ERBB3, ERC2, ERCC4, ERCC5, ERG, ERGIC1, ERO1A, ERO1B, ERP44, ESR1, ESRRG, ETFB, ETS1, ETV6, EVA1C, EXOC1, EXOC4, EXOSC2, EXT1, EYA2, EYA4, EYS, F13A1, F2, FA2H, FADS1, FAM110B, FAM124B, FAM133A, FAM135B, FAM13A, FAM149A, FAM184B, FAM217A, FAM227B, FAM3C, FAM78B, FANCA, FARP1, FARS2, FARSA, FAT1, FAT3, FBLIM1, FBN2, FBXL17, FBXL20, FBXL22, FBXL7, FBXO11, FBXO15, FBXO21, FBXO38, FBXO42, FDFT1, FECH, FEN1, FER, FERRY3, FGD5, FGD6, FGF10, FGF12, FGF13, FGF14, FGF7, FGG, FGGY, FHIT, FHOD3, FKBP6, FKTN, FLACC1, FLNB, FLOT1, FLT1, FMN1, FMN2, FMNL2, FN1, FNBP1L, FNDC3B, FNDC8, FOCAD, FOS, FOXE1, FOXN3, FOXO3, FOXP1, FRA10AC1, FREM1, FREM2, FRMD3, FRMD6, FRMD7, FRMPD2, FRMPD4, FRY, FSTL4, FUBP3, FUT7, FXN, FXYD1, FXYD3, FYB1, G6PD, GABBR1, GABBR2, GABRB1, GABRB2, GABRG3, GABRP, GABRR2, GADL1, GAL, GALNT10, GALNT14, GALNT17, GALNT18, GALNT3, GALNT5, GALNTL5, GALNTL6, GALP, GAP43, GAREM1, GARIN2, GAS7, GATA3, GATAD2A, GCKR, GDF5, GFAP, GFOD1, GFRA1, GGT1, GIGYF1, GJB2, GK, GLI2, GLI3, GLIPR2, GLIS2, GLIS3, GLT1D1, GMDS, GNA12, GNA14, GNA15, GNAI1, GNAO1, GNAS, GNG4, GNG7, GNL3, GNPTAB, GOLGA3, GOLGA8H, GOLGB1, GOLM1, GP1BA, GP6, GPALPP1, GPANK1, GPATCH1, GPC5, GPC6, GPLD1, GPM6A, GPR137C, GPR149, GPR158, GPR160, GPR183, GPR19, GPR35, GPR37, GPR65, GPR88, GRAMD1B, GRB10, GREB1, GREM2, GRIA4, GRID1, GRID2, GRIK2, GRIN2A, GRIN2B, GRIN3A, GRIP1, GRK4, GRK5, GRK6, GRM1, GRM4, GRM5, GRM7, GRM8, GSDMA, GSDMB, GSDME, GSG1, GSTA4, GSTM1, GTF2F1, GTF2H1, GTF2H4, GUCY1A1, GUCY1A2, HAO1, HAPLN1, HAUS1, HBA1, HBB, HBG1, HBZ, HCFC2, HDAC4, HDAC9, HECTD4, HEPHL1, HERC2, HFE, HHLA2, HIBADH, HIBCH, HIC2, HIF1AN, HIP1, HIRA, HIVEP3, HK2, HLA-C, HLA-DOB, HLA-DPA1, HLA-DPB1, HLA-DQA1, HLA-DQA2, HLA-DQB1, HLA-DQB2, HLA-DRA, HLTF, HMCN1, HNF1A, HNF4G, HORMAD2, HOXC4, HPR, HPSE, HS3ST3A1, HS6ST3, HSD11B1, HSD17B12, HSD17B14, HSDL2, HSPA14, HSPA1B, HSPA1L, HSPB8, HSPE1-MOB4, HTR1E, HTR4, HTT, HUNK, HYCC1, HYDIN, ICA1, ICAM1, ICAM3, ICAM5, IDO2, IDUA, IFIT1B, IFNGR1, IFNLR1, IFRD1, IGF2BP1, IGF2BP2, IGF2R, IGLL1, IGSF21, IKZF2, IKZF3, IL10, IL10RB, IL12B, IL12RB2, IL17F, IL17RD, IL17REL, IL18R1, IL1RAP, IL21R, IL26, IL27, IL2RB, IL33, IL33R, IL36B, IL38, IL40, IL5RA, IL6R, IL7R, ILDR1, ILF2, ILRUN, IMPG2, INO80, INPP4B, INPP5A, INPP5B, INSIG2, INSR, INTS11, INTS13, INTS2, IP6K3, IPCEF1, IPO11, IPO8, IQGAP2, IQSEC1, IQSEC3, IRAG1, IRAG2, IRAK4, IREB2, IRF5, IRS1, ISG20, ISM1, ITCH, ITFG1, ITGA1, ITGA4, ITGA8, ITGA9, ITGAM, ITGAX, ITGB8, ITIH1, ITIH5, ITPA, ITPK1, ITPKB, ITPR1, ITPR3, ITPRID1, ITPRID2, IVD, IZUMO1, JADE2, JAG1, JAKMIP1, JAKMIP3, JAML, JARID2, JAZF1, JPH1, JPH3, KANK1, KANSL1L, KAZN, KBTBD12, KCNAB1, KCNB1, KCNB2, KCND2, KCND3, KCNG2, KCNH1, KCNH8, KCNIP1, KCNIP4, KCNJ6, KCNK10, KCNK12, KCNK17, KCNK2, KCNK5, KCNMA1, KCNMB3, KCNN3, KCNQ1, KCNQ4, KCNQ5, KCNT2, KCTD10, KCTD16, KDM1A, KDM3A, KIAA0319L, KIAA1217, KIAA1958, KIF13B, KIF16B, KIF1B, KIF20B, KIF26B, KIF7, KIFC3, KIRREL1, KIRREL3, KIZ, KLF12, KLF5, KLHL22, KLHL32, KLHL33, KLHL7, KPNA5, KRT1, KRT33A, KYNU, L3MBTL4, LACTB2, LAMA2, LAMA3, LAMC2, LARGE1, LARGE2, LARS2, LBX1, LCOR, LDB2, LDLRAD4, LEF1, LEKR1, LEMD2, LEPROTL1, LGALS13, LGR4, LHFPL2, LHFPL3, LHFPL5, LHFPL6, LHX6, LIFR, LILRB4, LIMCH1, LIMS1, LIN28A, LIN7C, LINGO2, LIPC, LLGL1, LMBRD2, LNX2, LOXHD1, LOXL1, LPAR1, LPP, LRBA, LRIG1, LRP1, LRP1B, LRP2, LRP5, LRPAP1, LRRC18, LRRC2, LRRC20, LRRC31, LRRC34, LRRC4C, LRRC7, LRRIQ4, LRRK2, LSM11, LSM4, LSP1, LSS, LST1, LTA, LTA4H, LTBP1, LTBP2, LTC4S, LTF, LUC7L, LUZP1, LXN, LY6G6F, LY6K, LYN, LYST, LZTR1, LZTS2, MACF1, MACROD2, MAD1L1, MAGI1, MAGI2, MAGI3, MAGOH, MAK, MAML1, MAML2, MAMLD1, MAN1C1, MAN2B2, MAOA, MAP2K5, MAP3K19, MAP3K5, MAP3K7, MAP3K8, MAPK10, MAPK4, MAPKAP1, MARK3, MARK4, MATN2, MBTPS2, MC1R, MCAT, MCC, MCF2L, MCHR2, MCM5, MCPH1, MCTP1, MCTP2, MDGA2, ME2, MEAF6, MECOM, MED24, MED27, MEF2C, MEF2D, MEGF11, MEGF9, MEOX2, MERTK, METTL24, METTL2A, MEX3C, MFHAS1, MFN2, MGAT4C, MGAT5, MGAT5B, MGST2, MGST3, MIA2, MIA3, MICA, MICAL2, MICAL3, MICB, MIIP, MIMS1, MINDY4, MIS18BP1, MITF, MKKS, MKX, MLF1, MLLT10, MLX, MMAB, MME, MMP17, MMP20, MMP25, MMP26, MMS22L, MN1, MNAT1, MOB3B, MOB4, MOGAT1, MORC1, MPP4, MPP7, MPPED2, MPRIP, MRAS, MRPL37, MRPL4, MRPL43, MRPL47, MRRF, MS4A6A, MSH2, MSH3, MSH5, MSI2, MSRA, MSRB3, MST1, MTAP, MTDH, MTF1, MTG1, MTHFD2L, MTHFS, MTMR3, MTURN, MTUS1, MTUS2, MTX1, MUC16, MUC21, MUCL3, MUSK, MVB12B, MVK, MX2, MXI1, MXRA7, MYB, MYEF2, MYH14, MYH6, MYH7B, MYH9, MYL2, MYLK, MYLK4, MYNN, MYO15A, MYO18B, MYO19, MYO1D, MYO3B, MYO5A, MYO5B, MYOF, MYOM2, MYPN, MYRIP, NAA60, NACA2, NACC2, NALCN, NALF1, NAP1L4, NAT8, NAV2, NAV3, NBAS, NBEA, NCAM1, NCAM2, NCKAP5, NCOA1, NCOA6, NCOR2, NCR3, NDC80, NDFIP1, NDST1, NDST4, NDUFB10, NDUFB6, NDUFB9, NDUFS4, NEDD4, NEDD4L, NEDD9, NEGR1, NELFE, NELL1, NELL2, NETO1, NF1, NFASC, NFATC2, NFIB, NFIC, NFKB1, NFKBIL1, NFRKB, NGF, NHS, NIBAN1, NID1, NIN, NIPA1, NIPAL4, NKAIN2, NKAIN3, NKX2-3, NKX2-6, NLGN1, NLGN4X, NLRC5, NLRP1, NLRP11, NLRP13, NLRP4, NLRP9, NMNAT2, NMT1, NOC3L, NOD2, NOL4, NOL8, NOS1, NOTCH4, NOX4, NPAS2, NPAS3, NPLOC4, NPRL3, NPSR1, NR3C2, NR5A2, NRG3, NRG4, NRIP1, NRP2, NRXN2, NRXN3, NSD1, NSF, NSRP1, NT5DC1, NTM, NTMT1, NTN1, NTNG1, NTNG2, NTRK2, NTRK3, NUDCD1, NUDT17, NUDT8, NUGGC, NUP205, NUP210, NUP35, NUP37, NUP58, NUP62, NVL, NWD2, NXPE1, NXPE4, NXPH1, NXPH2, OARD1, OAS3, OBP2A, OCA2, OLA1, OLFM3, OLFML2B, ONECUT3, OPCML, OPRM1, OPTN, OR10J1, OR12D3, OR2L13, OR4A15, OR51B2, OR51B5, OR51B6, OR51E2, OR51F1, OR51I1, OR52I2, OR8A1, OR9Q1, OSBP2, OSBPL10, OSBPL1A, OSBPL2, OSBPL5, OSBPL8, OSGIN1, OSMR, OSTM1, OTOG, OTOGL, OTUD3, OTUD7A, P2RX7, P2RY12, P2RY2, P3H2, PAG1, PALM2AKAP2, PALS1, PANK1, PAPPA, PAPSS1, PARD3, PARD3B, PARP1, PARVA, PATJ, PAX5, PAX8, PAX9, PBX1, PBX2, PCCA, PCDH11X, PCDH7, PCIF1, PCM1, PCMTD1, PCNT, PCSK2, PCSK5, PCSK6, PDE10A, PDE1C, PDE3A, PDE4A, PDE4B, PDE4D, PDE6C, PDE6D, PDE7A, PDE8A, PDE8B, PDGFD, PDGFRL, PDILT, PDSS1, PDXDC1, PDZRN3, PEBP4, PELI2, PEPD, PEX14, PFKP, PGBD1, PGLYRP3, PGR, PHACTR1, PHACTR2, PHACTR3, PHEX, PHF2, PHF20, PHRF1, PIAS2, PIEZO2, PIGN, PIGQ, PIGU, PIK3CB, PIK3CG, PIK3IP1, PIP5K1B, PITPNC1, PITRM1, PIWIL4, PKD2, PKD2L1, PKHD1, PKNOX2, PLA2G3, PLA2G4A, PLA2G4C, PLA2G6, PLAGL1, PLB1, PLCB1, PLCE1, PLCG2, PLCL1, PLCXD3, PLD5, PLEKHA6, PLEKHD1, PLEKHG1, PLEKHM3, PLK3, PLOD1, PLPP3, PLS1, PLS3, PLXDC2, PLXNA2, PLXNA4, PMEPA1, PNKD, PNO1, PNPLA3, PNPLA6, POC1B, POLQ, POLR1D, POLR1H, POLR3C, POP4, POPDC1, POU2AF1, POU2F3, POU5F1, PPA2, PPAN, PPARD, PPARGC1A, PPAT, PPFIBP1, PPHLN1, PPIL2, PPM1H, PPP1R12B, PPP1R18, PPP2R2B, PPT1, PRB2, PRCP, PRDM10, PRDM11, PRDM14, PRDM15, PRDM16, PRDM7, PREX2, PRICKLE1, PRICKLE2, PRIM2, PRKAA1, PRKAR2B, PRKCA, PRKCB, PRKCE, PRKCQ, PRMT1, PRMT7, PRMT8, PRPF18, PRR16, PRR5, PRR5L, PRRC2A, PRUNE1, PSAT1, PSCA, PSMA4, PSMB4, PSMD3, PSORS1C1, PSORS1C2, PTBP3, PTCH2, PTCHD1, PTGER3, PTGES, PTGFR, PTGIR, PTGS2, PTHLH, PTPDC1, PTPN11, PTPN14, PTPN21, PTPN9, PTPRC, PTPRD, PTPRE, PTPRG, PTPRJ, PTPRK, PTPRM, PTPRN2, PTPRR, PTPRS, PTPRT, PTPRZ1, PUM1, PUS10, PVALEF, PXDNL, PXK, PXMP4, PYGL, PYROXD2, QSER1, QTGAL, R3HDM1, RAB10, RAB14, RAB20, RAB3C, RAB3GAP1, RAB40C, RAB4B, RAB5A, RAB6B, RABGAP1L, RAD1, RAD21, RAD51B, RAI14, RALY, RAMP1, RANBP1, RANBP17, RANBP3L, RAPGEF1, RARB, RARRES1, RARS1, RASAL2, RASGEF1C, RASGRF1, RASGRF2, RASGRP3, RASL10B, RASSF5, RAVER1, RBFOX1, RBFOX2, RBL2, RBM26, RBP1, RCAN2, RCL1, RCVRN, RDH5, RECQL, RELA, RELCH, RELN, REPS2, RERE, RERG, RFC2, RFT1, RFTN1, RFX2, RFX3, RGMA, RGS12, RGS14, RGS6, RHBDL1, RHD, RHOG, RHPN2, RIC8B, RIIAD1, RIMBP2, RIMS1, RING1, RIPK4, RIT1, RMDN2, RNF115, RNF144B, RNF149, RNF150, RNF152, RNF181, RNF182, RNF212, RNF220, RNF43, RNF5, RNF7, RNGTT, RNLS, ROBO1, ROBO2, ROR1, ROR2, RORA, RORB, RORC, RPA3, RPE65, RPGRIP1L, RPRD2, RPS11, RPS6KA2, RPS6KA5, RPTOR, RRBP1, RRM1, RSBN1, RSPH1, RSPH14, RSRP1, RSU1, RTEL1, RTF2, RTP3, RUBCN, RUNDC3B, RUNX1, RUNX1T1, RUNX2, RWDD1, RXFP2, RXRB, RYR2, RYR3, S1PR2, SAFB2, SAMD12, SAMD14, SAMD4A, SAMD9, SAMD9L, SAMM50, SAR1A, SARNP, SASH1, SATB1, SATB2, SAXO1, SBF1, SBF2, SCAI, SCAND3, SCAPER, SCCPDH, SCD5, SCFD2, SCG3, SCGB1A1, SCGB1D2, SCHIP1, SCML4, SCN1A, SCN2B, SCN7A, SCN8A, SCNN1B, SCTR, SCUBE1, SDC2, SDK1, SDK2, SDR9C7, SEC14L5, SEC16B, SEC23A, SECTM1, SEL1L3, SELENOW, SEMA3A, SEMA3C, SEMA3E, SEMA4G, SEMA6B, SEMA7A, SENP6, SERAC1, SERINC5, SERPINA1, SERPINB5, SERPINE2, SERPING1, SETBP1, SEZ6, SEZ6L, SF3B1, SFMBT1, SFSWAP, SFTA2, SGCD, SGCZ, SGK1, SGMS1, SGSH, SGSM1, SH3BP5, SH3GL2, SH3RF1, SH3TC1, SHANK2, SHC4, SHISA6, SHISA9, SHKBP1, SHQ1, SHROOM3, SIAH3, SIM1, SIPA1L1, SIPA1L3, SIRT4, SIX6, SKAP1, SKIC2, SKIL, SLAIN2, SLC10A7, SLC12A8, SLC12A9, SLC13A1, SLC13A3, SLC14A1, SLC14A2, SLC15A1, SLC15A4, SLC17A3, SLC17A5, SLC17A8, SLC19A3, SLC1A2, SLC22A1, SLC22A12, SLC22A2, SLC24A2, SLC24A3, SLC24A5, SLC25A37, SLC25A43, SLC26A3, SLC26A9, SLC28A3, SLC29A3, SLC2A11, SLC2A13, SLC2A9, SLC30A6, SLC30A8, SLC34A1, SLC35D2, SLC35F1, SLC35F3, SLC35F4, SLC36A4, SLC38A7, SLC39A1, SLC39A10, SLC39A11, SLC39A8, SLC45A2, SLC47A1, SLC4A4, SLC4A5, SLC5A11, SLC5A12, SLC67A1, SLC6A13, SLC6A19, SLC6A20, SLC6A3, SLC7A8, SLC7A9, SLC8A1, SLC8A3, SLC9A1, SLC9A4, SLC9A9, SLCO1B1, SLIT1, SLIT2, SLIT3, SLX4, SMAD1, SMAD3, SMAP2, SMARCA2, SMG6, SMOC1, SMOC2, SMTN, SMU1, SMYD2, SMYD3, SNAP47, SND1, SNRNP48, SNRPC, SNRPD3, SNTA1, SNTB1, SNTG1, SNX13, SNX27, SNX29, SNX6, SNX9, SOAT1, SORBS2, SORCS1, SORCS2, SOX5, SOX6, SP1, SP7, SPAG16, SPARCL1, SPAST, SPATA13, SPATA2L, SPATA31E1, SPATA33, SPATA6L, SPEF2, SPHKAP, SPIDR, SPINK8, SPINT1, SPOCK3, SPON1, SPRED3, SPSB1, SPSB4, SPTA1, SPTBN1, SPTBN4, SPTBN5, SQOR, SRBD1, SRFBP1, SRGAP1, SRP72, SRPK1, SRRM4, ST18, ST6GALNAC3, ST8SIA2, ST8SIA6, STARD13, STARD3NL, STAT3, STAT5B, STIM1, STIMATE-MUSTN1, STK10, STK11, STK24, STK26, STK3, STK31, STK32B, STK32C, STK38L, STK39, STK4, STK40, STMN2, STON2, STOX1, STOX2, STRN4, STXBP4, STXBP6, SUGCT, SULF2, SULT1B1, SULT2B1, SUMF2, SURF4, SUSD4, SUSD5, SUV39H2, SV2B, SV2C, SVEP1, SVIL, SYCE3, SYCP1, SYK, SYNDIG1, SYNE1, SYNJ2BP, SYNPO, SYT1, SYT14, SYT17, SYT9, TAB2, TACC1, TACC2, TACC3, TAF15, TAF1B, TAF3, TAF4, TAF5L, TAFA1, TAFA2, TAFA5, TANC1, TAP1, TBC1D21, TBC1D22A, TBC1D2B, TBC1D31, TBC1D9, TBCA, TBCEL, TBCK, TBX10, TBX2, TBX21, TBXAS1, TCERG1, TCF19, TCF3, TCF4, TCF7L1, TCF7L2, TCP11, TDO2, TECPR1, TECRL, TECTB, TEKTL1, TENM1, TENM2, TENM4, TERT, TESMIN, TESPA1, TET2, TEX12, TEX36, TFAP2B, TFAP2D, TFB1M, TFDP2, TFF1, TFR2, TFRC, TGFB1, TGFB2, TGFBR2, THADA, THBD, THOC1, THPO, THRB, THSD4, THSD7A, THSD7B, TIAM1, TIAM2, TIMELESS, TIMM21, TIMM23, TIMP2, TIMP3, TIPARP, TIRAP, TJAP1, TJP2, TLE4, TLL1, TLR1, TLR10, TM7SF2, TM7SF3, TMC2, TMCO1, TMEM131L, TMEM132B, TMEM132C, TMEM132D, TMEM183A, TMEM201, TMEM213, TMEM233, TMEM248, TMEM258, TMEM263, TMEM39A, TMEM51, TMEM79, TMEM87A, TMOD1, TMPO, TMPRSS15, TMPRSS4, TMPRSS6, TMTC2, TNFRSF11A, TNFRSF11B, TNFRSF13B, TNFRSF19, TNFSF11, TNIK, TNIP1, TNKS, TNNT2, TNNT3, TNPO3, TNR, TNRC6B, TNS1, TNXB, TOGARAM1, TOMM40, TOP3B, TOPAZ1, TOX2, TP63, TP73, TPM4, TPPP, TPTE2, TRAM2, TRAPPC3, TRAPPC9, TRDMT1, TRDN, TREM1, TRIM10, TRIM31, TRIM33, TRIM41, TRIM46, TRIM9, TRMT2A, TRMT9B, TRPM3, TRPM8, TRPS1, TSBP1, TSHR, TSHZ2, TSLIG3B, TSPAN11, TSPAN14, TSPAN15, TSPAN18, TSPEAR, TSPYL5, TTC3, TTC7A, TTL, TUBD1, TUBGCP3, TUSC3, TXNRD2, TYK2, TYMP, TYR, TYRO3, UBA6, UBASH3B, UBE2D2, UBE2J1, UBE2L3, UBE2Q2, UBE2V1, UBE4B, UBLCP1, UBQLNL, UBXN11, UBXN4, UCK2, UFSP1, UGGT2, UGT1A10, UGT3A2, UHRF1, ULK4, UMOD, UMODL1, UNC13C, UNC5C, UNC5D, UNCX, UPB1, UPK1B, UQCC1, UQCC2, URI1, UROC1, USF3, USH2A, USP14, USP22, USP3, USP40, USP43, USP47, USP53, USP8, UST, UTRN, UTS2B, VANGL1, VARS2, VASH2, VAT1L, VAV1, VAV2, VAX2, VEZT, VIT, VMP1, VOPP1, VPS13B, VPS37A, VRK3, VSTM2A, VSTM4, VTI1A, VWA3B, VWA7, VWA8, VWF, WAPL, WASL, WDFY3, WDFY4, WDPCP, WDR12, WDR20, WDR25, WDR33, WDR37, WDR72, WDR82, WHR1, WIPF1, WIPF2, WLS, WNK2, WNT3, WNT3A, WNT4, WRN, WSCD2, WWC1, WWOX, WWP2, WWTR1, XIRP2, XKR4, XKR6, XKR9, XPO7, XRN1, XYLT1, YBX3, YDJC, YES1, YJEFN3, ZBP1, ZBTB11, ZBTB20, ZBTB38, ZBTB46, ZBTB7C, ZC3H3, ZC3H7A, ZC3HAV1, ZDHHC17, ZDHHC19, ZDHHC2, ZDHHC6, ZFAT, ZFHX3, ZFP90, ZFP91, ZFPM2, ZFYVE28, ZGPAT, ZMAT4, ZMIZ1, ZMYND11, ZNF112, ZNF165, ZNF207, ZNF229, ZNF276, ZNF282, ZNF311, ZNF318, ZNF365, ZNF366, ZNF385B, ZNF385D, ZNF395, ZNF396, ZNF407, ZNF415, ZNF423, ZNF468, ZNF488, ZNF516, ZNF521, ZNF555, ZNF652, ZNF704, ZNF71, ZNF732, ZNF784, ZNF789, ZNF81, ZNF827, ZNF83, ZNF831, ZNF844, ZRANB3, ZSCAN12, ZSCAN26, ZSWIM3, ZWINT
